Source: Rummagene, which extracts columns of genes from supplementary tables. Genes are given as human symbols even where the study used another organism, and not in the table's order.

Genes (10): ADRB2, APLNR, CNR1, CXCR4, DRD3, FFAR1, LPAR1, RHO, S1PR1, SMO
Column: v1.xml-Table_1-GPCR

Genes (11): ADRB1, ADRB2, CNR1, CXCR4, EDNRB, GLP1R, GLRA2, LPAR1, OPRD1, RHO, SMO
Column: v1.xml-Table_2-GPCR

Genes (16): ADRB2, APLNR, CCR5, CNR1, CRHR1, CXCR4, DRD3, EDNRB, FFAR1, GLP1R, GRM1, HCRTR1, OPRD1, RHO, S1PR1, SMO
Column: v1.xml-Table_3-Group

Paper: PMC6628340
